Paper: PMC3131489
Gene lists read by software from the paper's tables and supplementary files (Rummagene). Names were converted to human gene symbols, whatever the organism studied; row order is not kept.

Column: v1.xml-Table_2-Abbreviation
Genes (7): CHRDL1, LPL, PLCXD1, RARRES1, SFRP1, TMEM47, ZEB1

Column: v1.xml-Table_3-Gene
Genes (8): CHRDL1, LPL, PLCXD1, RARRES1, SFRP1, TMEM47, ZEB1, ZNF22
